Paper: PMC9355086
Source: Rummagene, which extracts columns of genes from supplementary tables. Genes are given as human symbols even where the study used another organism, and not in the table's order.

Column: fimmu-13-862255.nxml--Lead_gene_in_the_locus
Caption: the number of variants yielding significant associations for these genes can be found in **Table 4**  Summary of the 18 genes that are significant analyzing rare variants onlyIL18RAPIKZF2IL5RAFNIP1HLA-CPRRC2ATNXBHLA-DRB5JAK2IL33SH2B3CEBPEST20FBXL19ALOX15S1PR4IL17RACSF2RB
Genes (54): SERPINB11 ZC3HC1 SLC22A4 ADRB2 RMI1 DOC2A SH2B3 ARNT CCL24 LGALS3 PRKRA IL5RA IL7R SOCS1 MRPS31 IL17RA TNFRSF10B S1PR4 TNFRSF8 IKZF3 ASB2 PRG3 ZNF668 OTULINL CCDC18 ADGRL4 MAST3 GATA2 NAA25 ACKR2 IKZF2 IFITM2 HLA-A GATAD1 NPAT LGALS14 FBRSL1 NFATC3 C17orf58 D2HGDH FBXO34 REST ABCB5 NDUFS2 HTR3D NDUFAF1 SEC16A ALOX15 IL33 CNR2 IL33R CEBPE CD200 SHARPIN

Column: fimmu-13-862255.nxml--Significant_gene_s_after_GWAS_adjustment
Genes (15): ZNF668 SERPINB11 NPAT RMI1 TNFRSF14 GSDMA GATA2 ADGRL4 PRG3 SOCS1 NDUFS2 EXOC3L1 ZC3HC1 SH2B3 OTULINL

Column: fimmu-13-862255.nxml--Gene; Table_1.xlsx-Table_S6-Unnamed_3
Genes (17): FNIP1 IL18RAP CSF2RB IL5RA TNXB PRRC2A S1PR4 IL17RA ALOX15 HLA-DRB5 IKZF2 FBXL19 IL33 SH2B3 CEBPE HLA-C JAK2

Column: Table_1.xlsx-Table_S2-Unnamed_2; Table_1.xlsx-Table_S3-Unnamed_4; Table_1.xlsx-Table_S4-Unnamed_3; Table_1.xlsx-Table_S9-Unnamed_2; Table_1.xlsx-Table_S10-Unnamed_1
Caption: autosomal chromosomes, a total of 205 lead SNPs, distributed over 106 loci, were identified (**Table S1, Figures S3B–E**)  Click here for additional data file
Genes (216): NFATC3 CCDC18 SHARPIN TSBP1 HTR3D ABCB5 SCLY ALOX15 HLA-DRB1 PRSS16 EPX ANKRD36C KIF27 MAPT MAST3 TMED5 FUCA1 LGALS3 TNFRSF14 IL3 H2BC13 MIIP GSDMA BTN2A1 ITPR3 OR2J3 IL36R C6orf15 LRRC37A2 PGBD1 AP5B1 TCF7 LRRC37A HLA-DPB1 PRKRA CNOT12 TMEM116 ACKR2 SOCS1 PDLIM4 HLA-DRB5 ZSCAN12 CSF2RB VARS2 TCP11 GTSE1 FER1L5 SLC44A4 FBXO34 ZSCAN26 CLIC1 MAP1A MUC22 IL33 FYCO1 CUX2 SKIC2 IL17RA PPT2 S1PR4 PPP1R18 SERPINB11 IL5RA BCL2A1 SEC16A NPAT CLC MUCL3 E2F2 CCR3 PELP1 CSF2 TRIM15 CEBPE GATA2 HLA-DQA2 VWA7 SENP7 IKZF2 PSMB8 PSORS1C2 ARHGAP27 APOE LGALS14 TRIM40 DLGAP5 SIX5 HLA-DPA1 TRIM31 EOMES LTBP3 BTN1A1 OR12D3 NDUFAF1 ZNF322 SBNO1 GGT5 NKAPL ZNF568 ASB2 ADGRL4 SART1 ZNF668 CCHCR1 EHBP1L1 RIN3 HLA-A ARNT EHMT2 HLA-DQA1 HLA-DRA ASTL CD200 ZKSCAN3 FBXL19 SH2B3 SLC22A4 IL33R ZC3HC1 PHETA1 GATAD1 TNXB ZKSCAN4 LY6G5C NAA25 CD200R1 ITGA6 TSGA10IP ARHGAP45 SFI1 MOG D2HGDH CD33 IL9 MUC21 IL18RAP CCL24 IL13 JAK2 DALRD3 FARP2 TNFRSF10B DOC2A BPTF LTA PRRC2A STKLD1 VARS1 NDUFS2 C6orf47 IFITM2 BTNL2 MICA ZBTB22 CTDNEP1 HORMAD1 OR2B2 REST TCF19 HLA-DQB1 GPAT2 MUS81 GAL3ST2 AKAP13 POM121L2 ADRB2 INPP5D MRPS31 CD226 RMI1 HSPA1L GLB1 ABCF1 SERPINB13 IKZF3 MCCD1 SFTA2 STH ZNF594 GPANK1 HLA-G EGFL8 TNFRSF8 IL4R FBRSL1 OR14J1 HLA-C CTSS EXOC3L1 BAG6 OR12D2 CEP85 SLC9C1 H1-1 SPPL2C TAPBP BTN3A2 HLA-DQB2 ADRA2B OTULINL NOTCH4 PRG3 IL7R AGER PSORS1C1 C17orf58 CNR2 TNP2 C3orf18 KANSL1 CCDC13 BTN3A1 FNIP1 ZSCAN31 IP6K3 HLA-E

Column: Table_1.xlsx-Table_S5-Unnamed_3
Caption: autosomal chromosomes, a total of 205 lead SNPs, distributed over 106 loci, were identified (**Table S1, Figures S3B–E**)  Click here for additional data file
Genes (26): ARHGAP45 SOCS1 CSF2RB ADGRL4 GATA2 TNFRSF14 PRG3 S1PR4 E2F2 OTULINL CTDNEP1 EXOC3L1 JAK2 IL33 GSDMA ZNF668 SERPINB11 IL17RA CEP85 ZC3HC1 BCL2A1 NDUFS2 SH2B3 ALOX15 RMI1 NPAT

Column: Table_1.xlsx-Table_S8-Table_S8
Caption: autosomal chromosomes, a total of 205 lead SNPs, distributed over 106 loci, were identified (**Table S1, Figures S3B–E**)  Click here for additional data file
Genes (196): KIF27 IL33 PELP1 TRIM15 GLB1 HLA-DRB1 GGT5 GATA2 ITGA6 D2HGDH ASB2 HLA-DRB5 CTDNEP1 GPAT2 ARHGAP45 MUC21 IL5RA EHBP1L1 SKIC2 PSMB8 SERPINB11 SPPL2C ADGRL4 OR2J3 MICA PDLIM4 SHARPIN SOCS1 S1PR4 OR14J1 TNXB LGALS3 CLIC1 STKLD1 CSF2RB ASTL IKZF3 NDUFS2 INPP5D CCR3 C17orf58 TRIM40 PRKRA DALRD3 CD226 DOC2A NPAT ABCF1 CNOT12 ZSCAN31 STH MIIP SERPINB13 IL36R CLC LY6G5C CEBPE C3orf18 PHETA1 ZSCAN26 OTULINL MUCL3 H2BC13 IFITM2 ALOX15 E2F2 TNP2 DLGAP5 C6orf15 ZKSCAN4 PPT2 H1-1 MCCD1 TCF19 AGER OR2B2 LRRC37A2 TCF7 HLA-DPA1 GSDMA IL9 ADRA2B ZC3HC1 MRPS31 SENP7 ZNF668 LRRC37A CUX2 SIX5 POM121L2 CCL24 EPX FNIP1 FBXO34 PSORS1C1 IL17RA BAG6 MUS81 TMEM116 VWA7 RMI1 OR12D3 TAPBP SFI1 BPTF HLA-A MUC22 BTNL2 HLA-DRA MAP1A ZSCAN12 ZBTB22 BCL2A1 HLA-E CNR2 SEC16A IL33R ZNF568 BTN2A1 ZNF322 MAPT BTN3A1 CTSS EXOC3L1 PPP1R18 ARNT SART1 PRRC2A NOTCH4 VARS2 MAST3 FBXL19 PGBD1 ZNF594 IL18RAP BTN1A1 CD200 GATAD1 HLA-DQB2 HLA-G SFTA2 ARHGAP27 MOG HSPA1L AKAP13 NFATC3 RIN3 JAK2 PRG3 TCP11 GPANK1 FYCO1 SH2B3 HLA-DQA2 IKZF2 HTR3D ZKSCAN3 TMED5 TSGA10IP SBNO1 TNFRSF10B BTN3A2 CCDC18 FER1L5 LGALS14 LTBP3 FBRSL1 CD200R1 ABCB5 HORMAD1 PRSS16 KANSL1 IL4R IL13 OR12D2 NDUFAF1 NKAPL AP5B1 CSF2 SLC22A4 GAL3ST2 APOE C6orf47 GTSE1 TNFRSF14 SLC44A4 ACKR2 CCHCR1 PSORS1C2 CEP85 ST20-MTHFS EHMT2 TNFRSF8 ANKRD36C HLA-DPB1 VARS1
